Paper: PMC5560125
Source: Rummagene, which extracts columns of genes from supplementary tables. Genes are given as human symbols even where the study used another organism, and not in the table's order.

Column: v1.xml-Table_1-Gene_name_abbreviation
Genes (29): IGHMBP2, IFIH1, AARS1, ERCC6, RAI1, GRIN2A, LMNB1, PRF1, SPG11, MOGS, TWIST2, FA2H, NT5E, AFG3L2, CHST14, DARS1, PCK1, PIGT, CAD, GLB1, STIM1, PANK2, GRIN2B, CYP24A1, MEGF10, MED23, C19orf12, NAGLU, SMS
